Gene lists read by software from the paper's tables and supplementary files (Rummagene). Names were converted to human gene symbols, whatever the organism studied; row order is not kept.

Genes (19): RPS18, FAU, RPS17, PSMD1, RPS28, RPS24, RPS5, RPS26, HTR1E, RPS23, RPS15, RPS21, RPS20, RPS25, RPS16, RPS19, RPS29, RPS13, RPS27
Column: pdig.0001770.s002.docx-0-

Genes (14): RPS26, RPS24, RPS19, RPS25, RPS17, RPS23, RPS16, PSMD1, RPS5, RPS20, RPS18, RPS13, RPS21, RPS15
Column: pdig.0001770.s002.docx-1-Unnamed_0; pdig.0001770.s002.docx-3-Unnamed_0

Genes (16): RPS13, RPS24, RPS15, RPS26, RPS23, RPS25, RPS19, RPS27, RPS5, RPS18, RPS17, RPS16, RPS21, PSMD1, RPS28, RPS20
Column: pdig.0001770.s002.docx-5-

Paper: PMC13637878
